Paper: PMC7750010
Source: Rummagene, which extracts columns of genes from supplementary tables. Genes are given as human symbols even where the study used another organism, and not in the table's order.

Column: 12544_2020_Article_460.nxml--Deficiency_Detention_Factors
Caption: year. The most predominant factors that have been used for analysis demonstrated in Table **6**  Ship Deficiency/Detention Factors for Entropy-Based GRA. Source: Determined factors by the Authors based on the information (https://www.parismou.org)F1F2F3F4F5F6F7F8F9F10F11F12F13F14F15
Genes (10): F8, F2, F11, F5, F3, F9, F12, ATP5PF, F7, F10
